Paper: PMC10327264
Gene lists read by software from the paper's tables and supplementary files (Rummagene). Names were converted to human gene symbols, whatever the organism studied; row order is not kept.

Column: media-1.docx-6-ENSEMBL_ID; media-1.docx-6-HGNC
Caption: Biomarkers Program (PDBP)28, and simvastatin as a neuroprotective treatment for PD trial (PD-STAT)29 studies (**eTable 1**)
Genes (6): DNAJB4, ZNF697, LORICRIN, CLCC1, USP33, STXBP3

Column: media-1.docx-7-Nearest_gene
Caption: Biomarkers Program (PDBP)28, and simvastatin as a neuroprotective treatment for PD trial (PD-STAT)29 studies (**eTable 1**)
Genes (17): SLC6A3, BDNF, COMT, RPS6KB1, HOMER1, HRAS, ANKK1, ADORA2A, PRKN, PRKCA, FCHSD1, EIF4EBP2, RPS6KA2, DRD2, RICTOR, OPRM1, DRD3
